Source: Rummagene, which extracts columns of genes from supplementary tables. Genes are given as human symbols even where the study used another organism, and not in the table's order.

Genes (8): ELOVL2 ELOVL5 ELOVL6 FADS1 FADS2 FASN SCAP SCD
Column: main.nxml-Table_1-Gene

Paper: PMC11176798
